Paper: PMC9983225
Source: Rummagene, which extracts columns of genes from supplementary tables. Genes are given as human symbols even where the study used another organism, and not in the table's order.

Column: 13148_2023_1458_MOESM1_ESM.docx-2-Gene
Caption: Genomic DNA from Kasumi-**1**  Additional file 1: Table S1. Primers used in MSP analysis. Table S2. Primers used in qRT-PCR. Table S3. The 72 gene list derived from DMR7. Table S4. 986 downregulated genes in t(8;21) AML
Genes (61): ADAMTS9, AIM2, ANKRD37, ANO3, BASP1, CCDC39, CEBPA, CELSR3, CFAP65, CFAP69, CHAT, COL11A1, CREB5, CYP2J2, DBX2, DSE, EMB, ENPP5, EPB41L3, FGF12, GABRA2, HHLA2, HOXA11, IGF2BP1, IRX1, ISL1, KCNK1, KCTD8, KIRREL3, LCE3A, LIN7A, LMO3, LSAMP, MAP3K13, MECOM, MKLN1, MMP16, NLGN1, NR2F2, NR5A2, NRN1, NTF3, NTM, ONECUT1, PGR, PRLR, RNFT2, SPRING1, SRRM4, STMND1, SYNE1, SYT4, TMEM243, TMTC1, UGGT2, ULBP1, ZC2HC1A, ZNF215, ZNF560, ZNF577, ZNF804B
